Paper: PMC10867987
Source: Rummagene, which extracts columns of genes from supplementary tables. Genes are given as human symbols even where the study used another organism, and not in the table's order.

Column: 13643_2024_2468_MOESM2_ESM.pdf-5-S9
Genes (5): RPS16, RPS15, RPS17, RPS13, RPS18

Column: 13643_2024_2468_MOESM2_ESM.pdf-6-S20
Genes (8): RPS21, RPS27, RPS25, RPS23, RPS29, RPS28, RPS24, RPS26
